Paper: PMC6321131
Gene lists read by software from the paper's tables and supplementary files (Rummagene). Names were converted to human gene symbols, whatever the organism studied; row order is not kept.

Column: ijms-19-04096.nxml--Protein_Code_According_to_String
Caption: least a 20% difference in their frequency between the groups with or without complication (**Table 1**)  List of proteins with altered abundance in the group with complications. The percent of samples expressing the indicated protein in the group with and without complications is listed in the case of each protein where the difference was more than 20% between the two groups. The direction of change in the group with complication is indicated along with biological function and the role in wound healing in the case of each protein. * indicates the enriched Gene Ontology (GO) function calculated by String, and # indicates function as listed in String. ADAMST13: A disintegrin and metallopeptidase with thrombospondin type 1 motif 13, AMBP: alpha-1-microglobulin/bikunin precursor, CD40L: CD40 ligand, DECR1: 2,4-dienoyl CoA reductase 1, FCGR2B: IgG Fc fragment low affinity receptor, GIF: gastric intrinsic factor, LEP: leptin, MARCO: macrophage receptor with collagenous structure, NPPB: atrial natriuretic factor, REN: renin, THPO: thrombopoietin, TNSF14: tumor necrosis factor superfamily member 14CD40-LADAM-TS13GIFFGF-23CD84RENDECR1AMBPIgG Fc receptor II-bTHPOMARCOGTBNPLEPCA5ATNFSF14CCL3IL-17CIL-20RAIL-10RATRANCEARTNFGF-19
Genes (22): FCGR2B IL20RA UGGT1 LEP THPO TNFSF14 FGF19 AMBP CD40LG IL17C ADAMTS13 TNFSF11 FGF23 IL10RA REN MARCO CA5A ARTN DECR1 CCL3 NPPB CD84

Column: ijms-19-04096.nxml--Protein_Code_According_to_Olink
Genes (19): IL17C DECR1 LEP IL20RA REN NPPB CCL3 AMBP ADAMTS13 ARTN TNFSF14 CD40LG TNFSF11 CD84 THPO CA5A FGF19 IL10RA MARCO
